Source: Rummagene, which extracts columns of genes from supplementary tables. Genes are given as human symbols even where the study used another organism, and not in the table's order.

Genes (16): KMT2D, ERBB4, EPHB3, NOTCH4, TP53, CDKN2A, NOTCH1, EPHB4, SCN9A, PRKDC, KMT2C, PIK3CG, PARD3, PIK3R4, SMAD4, FAT1
Column: 42003_2023_4828_MOESM6_ESM.xlsx-16-Unnamed_6; 42003_2023_4828_MOESM6_ESM.xlsx-16-Unnamed_11
Caption: in cell lines derived from multiple HNSCC patients (Fig. 1F, Supplementary data 2 and **3**)  Supplementary data 3

Genes (10): HUWE1, KMT2D, B2M, PLEC, FAT1, TP53, KRT5, FLG, ERBB2, NOTCH1
Column: 42003_2023_4828_MOESM6_ESM.xlsx-24-Unnamed_6; 42003_2023_4828_MOESM6_ESM.xlsx-24-Unnamed_11
Caption: in cell lines derived from multiple HNSCC patients (Fig. 1F, Supplementary data 2 and **3**)  Supplementary data 3

Genes (11): TP53, NSD1, PTCH1, MIB1, GAB2, EP300, PLXNA1, PLEC, KMT2D, NOTCH1, FBXW7
Column: 42003_2023_4828_MOESM6_ESM.xlsx-42-Unnamed_6; 42003_2023_4828_MOESM6_ESM.xlsx-42-Unnamed_11
Caption: in cell lines derived from multiple HNSCC patients (Fig. 1F, Supplementary data 2 and **3**)  Supplementary data 3

Genes (20): CDKN2A, CTCF, CSMD1, B2M, ATR, CDKN2B, BCL2L1, BCL6, CDK6, DLL3, CASP8, EP300, CUL3, EGFR, DTX2, AJUBA, CREBBP, AKT1, DTX4, CCND1
Column: 42003_2023_4828_MOESM6_ESM.xlsx-Genes-Supplementary_data_3
Caption: in cell lines derived from multiple HNSCC patients (Fig. 1F, Supplementary data 2 and **3**)  Supplementary data 3

Genes (20): ERBB2, FOXL2, ERBB4, EPHB3, EPHA2, EPHB1, FGF3, FLG, FAT1, EPHA6, EPHA3, FGFR1, EPHB4, FOLR1, AMER1, FCRL4, FBXW7, FGFR3, FADD, EPPK1
Column: 42003_2023_4828_MOESM6_ESM.xlsx-Genes-Unnamed_1
Caption: in cell lines derived from multiple HNSCC patients (Fig. 1F, Supplementary data 2 and **3**)  Supplementary data 3

Genes (20): HLA-A, JAG2, KDM6A, HUWE1, LFNG, MDM2, LYN, KEAP1, HEY1, GLI1, KRT5, HRAS, JAG1, JAK2, MED12, KLF5, HMCN1, GSK3B, LRP1B, HES1
Column: 42003_2023_4828_MOESM6_ESM.xlsx-Genes-Unnamed_2
Caption: in cell lines derived from multiple HNSCC patients (Fig. 1F, Supplementary data 2 and **3**)  Supplementary data 3

Genes (19): KMT2A, NCSTN, MIB1, MYC, NFE2L2, NOTCH3, PHKG1, KMT2C, NSD1, PIK3CB, NFIB, NECAB1, NOTCH1, NEURL2, NOTCH4, PARD3, NOTCH2, PIK3CA, NAP1L2
Column: 42003_2023_4828_MOESM6_ESM.xlsx-Genes-Unnamed_3
Caption: in cell lines derived from multiple HNSCC patients (Fig. 1F, Supplementary data 2 and **3**)  Supplementary data 3

Genes (20): RAC1, PKHD1, SOX2, SERPINE1, PIK3CG, PIK3R4, STEAP4, PPFIA1, SNX31, RICTOR, PTK2, PLXNA1, PLEC, SCN9A, PRKDC, RB1, PTCH1, PLSCR4, SMAD4, PMAIP1
Column: 42003_2023_4828_MOESM6_ESM.xlsx-Genes-Unnamed_4
Caption: in cell lines derived from multiple HNSCC patients (Fig. 1F, Supplementary data 2 and **3**)  Supplementary data 3

Genes (12): YEATS4, YAP1, TGIF1, TGFBR2, TNK2, TRAF3, TYMS, TP53, TP63, TERT, YES1, ZNF750
Column: 42003_2023_4828_MOESM6_ESM.xlsx-Genes-Unnamed_5
Caption: in cell lines derived from multiple HNSCC patients (Fig. 1F, Supplementary data 2 and **3**)  Supplementary data 3

Genes (34): SEMA4B, CKAP4, IFI27, OAS3, PCOLCE2, CANT1, ITGB4, C1GALT1C1, ITGA5, NRG1, APH1A, EHBP1L1, TMEM14B, CRELD2, CA2, CCL5, ARHGDIA, ERGIC2, TK1, PTHLH, CTSV, DDX60, COMMD4, ITM2C, IFI6, GGH, GMNN, CYB561, TCEAL3, SLFN11, CALR, TGFBI, ITM2B, PARP9
Column: 42003_2023_4828_MOESM7_ESM.xlsx-1_5fcupinmetall3-Supplementary_data_4; 42003_2023_4828_MOESM7_ESM.xlsx-1_5fcupinmetall3-Unnamed_50; 42003_2023_4828_MOESM7_ESM.xlsx-1_5fcupinmetall3-Unnamed_63
Caption: that were upregulated above 10-fold in metastatic lines (Fig. 2b) while the analysis of 7**4**  Supplementary data 4

Genes (62): EXOSC5, ACP1, RRP8, CYB5R2, ECI1, PSMA1, UTP6, DNAJB6, SAA4, IMMP2L, PPP1CB, THBD, MT1F, RCAN1, CDC42EP1, KCNG1, PRMT3, TSSC4, PNPLA2, ZDHHC13, ERCC1, SAT1, SAA1, TNFRSF21, NDUFAF2, STK39, MTRR, MAPK1, CEBPB, BCAT2, WEE1, IPO11, TALDO1, SDHAF3, HPCAL1, RND3, EGR1, FOSB, DHDH, BCAS4, SUSD2, MAOA, JUND, RFTN1, DBNDD1, BRIX1, GNPDA1, MRPS30, KRT80, ERRFI1, DUSP1, TFB2M, LYRM1, NXT1, MRPS10, SUCLG2, F12, CCT5, DDX19B, SLC25A22, MKRN1, DBNDD2
Column: 42003_2023_4828_MOESM7_ESM.xlsx-1_5fcdowninmetall3-Supplementary_table_4; 42003_2023_4828_MOESM7_ESM.xlsx-1_5fcdowninmetall3-Unnamed_63
Caption: that were upregulated above 10-fold in metastatic lines (Fig. 2b) while the analysis of 7**4**  Supplementary data 4

Genes (67): ADISSP, NXT1, HPCAL1, TSSC4, KRT80, NDUFAF2, CHLSN, RCAN1, SDHAF3, SUCLG2, COXFA4L3, WEE1, LYRM1, ERRFI1, DHDH, RND3, DUSP1, MRPS30, ECI1, F12, EXOSC5, MT1F, SAA1, CEBPB, SAA4, SLC25A22, DDX19B, STK39, EGR1, ERCC1, SUSD2, ZDHHC13, MAPK1, GNPDA1, SAT1, ACP1, RRP8, FOSB, PNPLA2, BCAS4, KCNG1, RFTN1, CDC42EP1, DBNDD1, IMMP2L, TFB2M, MRPS10, DBNDD2, C8orf33, CYB5R2, PSMA1, BRIX1, MAOA, PPP1CB, CCT5, TALDO1, IPO11, MKRN1, RIMOC1, MTRR, DNAJB6, UTP6, THBD, PRMT3, TNFRSF21, JUND, BCAT2
Column: 42003_2023_4828_MOESM7_ESM.xlsx-1_5fcdowninmetall3-Unnamed_50
Caption: that were upregulated above 10-fold in metastatic lines (Fig. 2b) while the analysis of 7**4**  Supplementary data 4

Genes (193): WNK2, SEC16A, LRP1, PLXNA4, ZDHHC13, TMEM132C, PRR18, VWA3B, MT4, POLE, NAV3, APC, NOTCH2, GRID2IP, STON1-GTF2A1L, NOTCH3, STAC, CNOT6, GPA33, FRMD1, ITGA8, METTL8, COL4A2, USO1, CCDC32, TLR6, LCN10, MAST3, AGL, ZDBF2, NAAA, RNASE7, CSMD1, OR5AR1, POLR2A, IFI35, COL18A1, BACC1, DNAH6, ARVCF, NCOR2, EIF4B, GALNTL5, NF1, MUC5B, CWC22, SLU7, ZBED4, SPATA22, MFHAS1, RYR1, ZNF623, ZFHX4, ADAMTS1, NPHP4, SLC15A5, DNAH12, RAB36, MYOM1, FAM178B, ATP6V0A2, RYR3, URB1, TNK1, SRGAP2, MYO16, STAU2, RPS14, CLDN5, GALNT9, SETDB2, PCARE, GALP, FAM131C, ASPM, POMT1, OR52D1, ABAT, UTS2, H2BW1, RFK, PCDH15, MRE11, RYR2, CROCC, DSPP, C20orf96, WDR19, IGSF10, PDLIM3, CNBP, PRRC1, GRM6, HEATR4, ANTKMT, DOCK6, HMGXB3, CAMKK1, LILRB3, ADH4, NOTCH1, MAN1B1, AHRR, ARHGAP22, PPP1R3G, ADAMTS12, CIMIP2A, SCN1A, GFRA1, BRWD3, CAPN8, SDK2, LRP8, OR52E8, JAKMIP3, MAT2B, ITPR1, ARHGAP45, SACS, MYH14, MCF2, CALHM1, EPHB2, CCDC154, TMCC2, KLHL31, HSF2BP, MYO7A, COL21A1, PHYH, PLEC, MUC2, MASTL, WDR1, PLPP4, FBLN2, COL6A1, MTMR3, ZFP91, ABCA2, CHAT, LASP1, INPP4B, SYNM, ZNF654, FAM3B, PCGF2, GIPC1, PSMG4, PIGN, SLC12A1, FTSJ3, ECT2L, PLEKHH1, GDPD2, HHLA1, COL5A1, ZNF792, CCDC17, CEP295, PATE4, ITPR3, RTEL1, CDC16, CDH15, SIRT6, SORCS2, SLC7A11, CYP11B1, CENPE, SNX18, ODF2, PLCB1, GRM4, ZFAND5, LRIT1, SLC45A4, SH3YL1, FER1L6, PVRIG, NAV2, PRR15, NCAPG, COL1A1, ADRB2, CRISP3, DNPEP, WDR64, CFAP410, FKBP2, CHPF, WDR37, PLA2G4E
Column: 42003_2023_4828_MOESM4_ESM.xlsx-Supplementary_data_1_txt-gene
Caption: in the metastatic lines for each of the three sets is summarized in Fig. **1**  Supplementary data 1

Paper: PMC10195806
